Gene lists read by software from the paper's tables and supplementary files (Rummagene). Names were converted to human gene symbols, whatever the organism studied; row order is not kept.

Genes (26): ZBTB18 PTPN6 RPS17 RASSF2 SELPLG LRRK2 APLNR SESN3 ARL1 LBH RUNX2 RBM47 FLOT2 BCL6 GCA HSPA8 MNDA ECI2 ZFP36L1 GGA2 ACSL1 CREB5 LAMTOR4 IKZF1 CCT5 ANPEP
Column: Table_4.xlsx-34_biomarkers-genes; Table_5.xlsx-34_biomarkers-34_biomarkers_in_scRNA_data

Genes (39): CAV3 PRB2 BPIFA3 MT-CO2 SIX6 MT-ND2 SAP25 MT-CO3 MT-ND5 GDF6 TFAP2D IRS4 PRB4 DLX3 MT-ND3 MT-ATP8 SPATA46 MT-CYB SH3GL2 SMIM11 FOXA2 LACTBL1 TRIM75 MT-ATP6 MT-ND4L RNF182 SACK1E SKOR2 SLC22A6 NR2E3 GPR17 MT-ND4 MT-ND6 PRPS1L1 HOXC12 OR4M1 C1QTNF2 PWP2 HTR1A
Column: Table_5.xlsx-47_biomarkers-symbols

Genes (29): RPS17 STIP1 FLOT2 ZBTB18 YBEY HSPA8 RAB11FIP4 GGA2 CREB5 CYTH1 SNX30 BCL2 LBH ANPEP IKZF1 LAMTOR4 CCT5 ACSL1 RBM47 PTPN6 MNDA RUNX2 ARL1 APLNR MRPS23 TSPYL1 EZR BCL6 GCA
Column: Table_5.xlsx-34_biomarkers-34_biomarkers_in_cfRNA_data

Paper: PMC12162594
